Paper: PMC12212129 (part 1 of 2)
Gene lists read by software from the paper's tables and supplementary files (Rummagene). Names were converted to human gene symbols, whatever the organism studied; row order is not kept.

Column: mmc2.xlsx-Table_S1-Unnamed_5
Genes (1600): PCDHGC4 ALPK2 NPAS3 NPR2 CCDC3 CCDC78 KCNK12 SLC2A14 GFPT2 ADAMTS20 CD70 GUCY2D XAGE1A ZSCAN23 PARP12 CYYR1 LRRN1 SAMD9 G0S2 BTN3A1 GPRC5C DGKQ MED16 GRID2 NPIPB15 DLL3 LSM8 CCN2 CLSTN2 TMEM54 IFIT5 GOLGA8A HHAT CLYBL TRIM16 BTN3A2 PLXNC1 STX1B FNDC10 GPR146 LBP GSDMD TAC3 UBE2L6 PSME2 TAS2R20 SH3YL1 CGB7 CTSS AXL ACSF3 TAPBPL L1TD1 WDR19 ZNF83 OSBPL1A SP140L MAPK13 LTB PRR15 NFATC1 CXCL5 EIF2S3B NPIPB7 TRAPPC6A PER3 FGF1 ZNG1F TCEAL5 GBP1 SLC25A29 GLB1L3 DDX60L HCAR2 ODAD1 E2F8 KCNIP2 SLC12A7 UNC93B1 PHYHIP KCNC3 GCNA PDZK1 TUBA1A MST1 CST1 SIGLEC6 RASGRF2 C3 CFAP300 PARP14 WNT9A FMR1NB CCDC66 EPHB1 NKTR HLA-G VPS9D1 SLC5A4 CACNA1I TRIM56 CNGB3 TMEM218 FAM47E-STBD1 LUZP2 SULT2B1 INHBB TRIM69 KLRG2 P2RX6 CRIPTO IDUA TNFSF4 APCDD1 CSH2 ZBTB8B ACTC1 TSPOAP1 CGREF1 PCDHGA3 CA5A PCIF1 CDSN RIGI IFI16 EPB41L4A PLCXD2 MAMDC2 SAXO3 FFAR4 PCDHGB7 UCP1 ADAM33 GPRIN2 ZNF594 ANKRD33B CARD16 OLAH ITGB4 ZNF175 SPP1 ARMC3 TRADD CST6 LY6H TRHDE PIWIL3 TRIM58 PLCE1 ACVRL1 PVRIG HLA-DRB1 IRS4 RNF39 FSD1L SH3BGRL VSTM2L ASPHD1 NFATC2 CCDC62 HRH1 GAS2L1 ZNF10 MEIS3 RBM25 ITGA1 PPP1R3G FUT6 CR2 OLFM2 SLC16A12 GPR75 RASGRP3 ALOX12B MAOA ZNF789 RASD1 TAF1D UGT1A10 ANKRD36C RRAD CT45A1 EPOP RNF103-CHMP3 RASGEF1A SPRR2D MSANTD2 PDE2A LAMP3 WNT6 KCTD7 LHB ISL1 FAM184A ATF5 COMP GJB5 GABRR2 ZPLD1 S1PR1 CRYGS KATNBL1 NIPSNAP3B CPNE4 RGCC SCN2A PIK3C2G XCL1 MANEAL GREM2 C4BPB SLC35G2 CD69 MYSM1 TMEM187 SIGLEC14 ASIC3 CAPN8 MRC2 ABHD8 ZNF681 APOL3 BST2 PARP9 CPQ GPR3 ZNF165 ERAP1 CNFN GH2 TFF2 HEYL PRELP UTS2 AOC3 PTPRU CCDC14 HSD11B2 CLIC5 AGA HDGFL3 KCNJ6 LIN28A SFMBT2 PMP22 GUCY2F CCL5 HBB CAPG CLDN19 ZNF112 E2F2 CCR10 TREX2 PRR20G PSMB9 MOV10 DERL3 PLAAT2 AFF3 IL15 MAP1B LINGO1 OGDH IZUMO1 SHFL SYCP2L FXYD6 MYH3 CYBA CALML5 AADACL3 DKK1 OLR1 MICU3 MYH15 C4A ATP8B3 SCAF1 LAP3 IRF1 GAGE1 ZNF600 STK32B PCP4L1 GAS6 LAMA3 C4B XAGE3 GAS1 DGAT2 FURIN SERTAD1 EML3 UBE2QL1 CCDC152 CDKL2 TAPBP RNPC3 PDLIM3 CFB NLRP10 OAS1 GPM6B PRAP1 NPIPB9 COMT C17orf100 KCNK3 ERV3-1 HOMER2 CREB3L3 TULP2 TGM2 B3GALT4 PGAP3 FRRS1L FAM90A1 HTRA1 XCR1 CYSLTR2 MPZ TXNIP DNM1 GAGE12F DOK5 ZNF449 PLPP7 ZNF577 CX3CL1 TMEM114 KIT ZNF121 C5AR1 TM4SF19 WNT2B OR2AT4 ACTA2 VASN GBP3 ANKRD36B CPNE1 CERS6 SMOC2 EPHX3 SLC44A2 IFI44 CFTR PFKL MYO18B TNIP1 MCOLN2 TMEM51 ZNF559 TP53I11 ZFP3 MAGEA9 PI15 ZNF730 TSPY2 HES4 WNT10A KLHDC7B ARGLU1 ZNF354B IFITM2 SBSN SYT2 NF2 RGPD4 ATP6V1B1 IFIT3 FZD1 RPL37 TMEM63C FAS COL6A6 HCLS1 C1S PRR9 MT1G SLC16A5 RAB43 OGFR CD44 ZC3H11C CREBZF TYMP LRRC39 ZBTB42 MATN1 ACAN SCCPDH ABHD15 TRIM34 KCNMB3 RPL9 PDZD2 FZD7 GOLGA6L10 APOL6 IGFBP7 WSCD1 TEX35 ELFN2 SPN NRCAM OAF ATXN1 RNF213 ZNF891 RPS6KA4 SYN1 XKR7 KRT6B TCIM KCNAB3 VCX3A CLEC7A LRRC37A DPY19L2 GATA4 PSMB10 CRISPLD1 DRC2 XAF1 TGFA SFTPC TCIRG1 SIK1 MEF2C CGA GALNT18 BCAN LAMC3 TYRP1 ZNF439 HLA-DQB1 UBA7 CD200 CEP85 SLFN5 NCR3LG1 PEDS1-UBE2V1 LOXL4 ADAMTS12 LYZ HLA-DOB RTP4 H2AC13 CSMD1 DYNLT2 IFI27 SERPINB9 ZBED2 IL21R PPM1E DYNLRB1 OR2W3 MAGEA3 GSTA3 RAB3C NCOA7 LRRC37A2 ZBED1 NLRX1 MSN C6orf163 FABP7 FOXL2NB RNF112 PKP1 UNC79 TECR CXorf49 HSPE1-MOB4 MAP3K12 RBM44 CCDC33 FBN1 SLC22A13 FAM180A LRIG1 NPW SEPTIN4 SOD3 IGFBP2 UPK1B GABRG3 HKDC1 OR8A1 SLC6A17 KIF5A SYNJ2BP-COX16 ACSL4 SLCO4A1 ULBP1 SH3RF1 UGT1A6 DNAH12 ESR1 ADGRE2 KLRD1 CFLAR DUOX2 TAGLN MGMT DLL4 SOX15 KLF9 FCSK UNC13A ANKDD1B MPO CHPF CAVIN4 NOTCH2NLB GBP2 TRIM14 NREP NKAIN1 CCDC150 CCDC144A RHOBTB3 MARVELD1 AP5S1 SDC2 LUC7L3 TFPI IFIH1 EPHA2 GOLGA8M MYO1A S100A7 FNBP4 TREX1 HLA-DPB1 POTEI FN1 ATP8B4 GALNT6 MMP1 TSC22D3 CD82 CDYL2 CRABP1 CNP RDH12 DNPEP CRYBA1 CSRNP3 IFITM1 SPRED2 GOLGA8S STK39 AGT GATM RPL3L ZNF575 DDX53 GPM6A ZNF682 RDH16 B3GNT3 CTRB2 LHX1 NR1D1 FKBP9 UPK2 IL1A SLC15A2 COL6A2 C4orf54 MUC19 MLLT11 EFCAB12 MAEL SLC25A27 ANGPT4 SYNE2 PLEC GIPC3 SEMA3F SUSD2 NUAK1 ART4 CHRD KCNQ1 PTHLH MYOCD DGKK FAM9C DBP POLR3GL TMEM169 HLA-DRB5 JUN PAGE2 ARG2 CCL28 AMH FRAS1 ARL17B TRPM2 KCNE3 OGT PLA2G3 ATCAY RNASET2 DND1 CXCL1 NT5DC3 IRF7 RAMP1 COX7B2 RUNX3 CAPRIN2 LRP10 SLCO2A1 OR51B5 SOWAHB HLF AGTRAP SACK1A TGFB1 DNAH14 PRG4 ESAM C11orf16 ESPN CBLB MKRN2OS CDH12 GNAZ GJD2 VIM FAM20A LINGO3 NTNG1 GLIS2 DCAF4L2 GDF6 MAGEC2 PJVK CDH19 ILDR1 NMRK2 UGCG ATF7IP2 NPM2 PBX3 GDA GVQW3 MCAM ENTREP2 CALN1 MAT1A ZC3H12B TTC23L ENPP1 SLC7A14 ATP10A USP18 SMIM22 NYAP1 CPT1A FNDC3A FGF14 LIN7A ZNF726 ZNF77 IMPG1 ADAMTS9 HRNR EPGN ADAP1 ETV7 LUZP4 HSH2D NABP1 ADGRE5 MYT1L LRTM3 IFNL2 BCAM RSRP1 GPR39 DSG1 TNFSF10 CISD3 DYRK3 DDX60 VTN ZFC3H1 CRISPLD2 CLN3 TRIM21 MCOLN3 GPR20 MINDY1 FOXB1 AJAP1 MAB21L4 RMI2 GATA5 CHRNE NLRP12 SEMA3D RIMBP2 RNFT2 OCIAD2 SH3RF2 MOCS1 CMTR1 VANGL2 PDE1A CCNL1 TMEM163 ST14 NMU CRPPA GOLGA8T BRSK2 KCND1 ICAM1 MSLN GSTM1 NUTM2G AMIGO1 PHYH LIMS2 ENO2 APOBEC3B ZNF107 PRRT4 ADCY10 MAP2 SIL1 ZNF563 HAPLN1 AGPAT2 S100A16 GPR35 MVB12B EZHIP NUDT19 CFAP44 RAB6C PINK1 NPIPA8 NHSL2 ALPP PAG1 CADPS2 ACSS1 NAP1L5 TTN ACAD11 SPNS2 OAS2 SEMA3G PPP1R3D SERPING1 SAMD9L ZNFX1 CPNE7 XIRP2 TP73 BNC1 KLF4 IDI1 SGIP1 DRC10 ZNF493 CHURC1-FNTB SEMA3E INTS6L KCNK1 APELA SPDYA CD6 RRAS NIPAL2 TNNC1 ABLIM2 ATP6V1G2 ANO1 CLDN1 PRSS8 ABCB4 KRTAP2-3 SMAD1 SPTLC2 TAP2 AKNAD1 PEAR1 HMGA2 LTC4S CXCL12 CACNA2D3 ENO4 CHST12 TSPYL5 CIITA NRN1 ZNF516 SAT1 ESR2 IRF9 MYH6 LTK TRIM25 COL1A2 NES PIEZO1 TBC1D9B PTPRK GJB2 PALMD OXTR LRRC63 PALM3 SAMHD1 SYNE4 HAS2 SPDYE2B LIMD2 CYB5R1 ITGA3 TCHHL1 MPZL3 SLFN11 CALY BLNK PGBD4 IL15RA SIRPB2 MAP9 ADAR FLOT2 AGPAT4 KCNF1 MFSD2A MRGPRE TK1 GAGE12J PSMB8 SPRR3 ARMCX1 DHRS3 ASAH2 SLC7A11 HRC PAGE5 LHFPL6 GBP4 EGR1 SSX4B FTCDNL1 XKRX EBLN2 STEAP1 HOXB3 CABLES1 ASB14 GNG11 C8orf88 TRANK1 IFFO1 CD99L2 C7orf25 GOLGA6B TSPAN8 TRIM22 PSG9 SYNE1 SLCO5A1 ZNF658 SPMIP8 NGFR CYTH4 SPRED3 KCTD11 NDST1 CYP1B1 ETFB GPR143 TGFBI TMEM266 TKFC NPPB PWP2 RASAL1 GSDMB LMX1B HDC DLX5 IL3RA JAM3 DPPA3 PRKAR2B MR1 ZNF292 UPK1A GABRE AOC1 H3-7 HESX1 KIF5C PNMA8C ZNF630 LRP11 CRHBP THSD4 MBOAT1 RSAD2 GRK5 DAZ4 ZNF285 ACTG2 POC1B-GALNT4 PSME1 NR3C1 ISM2 EPSTI1 KCNN1 PTPRB FRMPD1 FZD5 L3MBTL4 APOL1 FAM9B DPYD ANKRD53 LRP3 RXYLT1 IL20RB GSTA4 STMN2 CCDC194 GNG2 PPIC SNAP91 STAP2 MX1 LGALS3BP VCX2 RGS19 CNIH3 HYAL3 STBD1 ZNF280A RHBDD2 GYPE ANXA8 STAT5A UNC5C PABPC1L LUC7L PPARGC1A ARSB PRRX2 TTYH2 SAMD5 PNPT1 EID3 ANKRD34B PTPRS EFHC1 CCDC13 GCNT4 TMEFF1 EML6 LZTS3 CCR1 CAMK2N1 MAPK15 THBS1 NEFM XG PROSER2 HOPX ZFP42 PTPRN ENTPD6 TNFRSF10C M1AP TRIM74 DMTF1 H1-2 ODAM OTUB2 FAT3 CD68 POSTN ENHO MYRFL CLIC2 PSG4 ABCD1 MCTP1 CAPN3 AGAP4 SLITRK6 C3orf70 BDNF GALNT14 BID FSTL3 CRABP2 CROT POU5F1 SYN2 DRC11 NOMO3 KHDRBS3 SMIM47 ZNF837 TDRD7 ADRA2B TSHZ1 DPP7 S100A8 AASS ZNF717 PSEN2 NPR1 LHFPL5 GFY CCDC180 COL17A1 FAM174B ZNG1E SPOCK2 PABPC4L CST5 TBC1D3E ZNF483 ACTR3C C1R SORCS2 CCDC160 GTF2IRD2B AHNAK2 CXCL8 GPAT3 CTAG1A PNPLA3 D2HGDH PLSCR4 HSFY2 MUC6 TMEM59L NLRP3 SLCO1B3 NPPC EGFL8 CRACDL NRXN3 WNT5B ST20-MTHFS FZD10 SLC7A4 HERC6 PLCXD3 MEIOB BTN3A3 FAP SLIT2 PRELID1 SIGLEC5 FBXO6 ZNF711 COL6A5 DDI2 CHST3 B3GAT2 CHI3L2 F2R MYD88 P4HA3 INSL6 IGSF10 RP9 CCNI2 NDRG4 GATD3 TSPAN15 STAT1 PRAME ELMO3 PURG MT2A ANTXR1 SLC6A3 IFIT1 DMKN GPA33 GPR158 CYP2F1 SCN5A TNRC18 AADACL2 B3GNT7 SIX3 AMOTL2 DYNC2H1 IL2RG ZG16 KCNH3 DDIT4 TMEM229B TNNI2 ASB2 CORO1A SCML1 SLPI DOCK4 RASIP1 SLC25A47 PML IGF2 KATNAL2 CLK1 ANO3 AP5B1 PHLDA3 ALDH1L2 FKBP11 ECH1 SPIN2A MYL5 CFHR4 RBP7 UCHL1 B2M PTCHD1 PKN1 RLN1 SOWAHA SYNC SERPINE2 LVRN CCDC187 SULF1 LGI1 IFNAR2-IL10RB ANKRD36 QPCT MATN3 TRIM46 RNF144B SEPTIN8 PDIA2 TEX13C IFI6 CCDC39 STEAP3 PARD3B EYA4 RLBP1 PHF11 RFESD CYP2U1 DPPA4 SANBR CD14 SECTM1 ANXA4 ACSBG1 IGFL3 FGFBP1 GPRIN3 ZNF208 MPZL2 TDRD5 OR2C3 HSD11B1 PRKCB TIMD4 RLN2 C1orf105 CEP95 SLC13A3 HIVEP2 OTUD3 GPR162 GALC HES7 DPP4 GOLGA6L9 YPEL4 RBCK1 LRRC8C BACE2 MFAP5 REP15 GAGE12G HEPHL1 BMERB1 OR2F1 F3 LRRC15 MAGEA10 SLC35G1 CSF1 KMT5C TNFRSF12A PLA2G2A RHOXF2 IL1RAPL1 PTPRG NFIX PRRG2 SMIM5 DAPP1 ULBP2 PSAPL1 TMPRSS4 KLHL30 C1orf116 SHC2 RNF31 IKBKE SARM1 HOXC10 FMOD PLXNA2 LHPP ALPL GABRQ KRT17 CMPK2 RGPD5 SSTR2 PYCARD GOLGA8J ARHGAP22 ARL17A TGFB2 PASD1 XAGE1B NMI CNGB1 DNALI1 ZHX1-C8orf76 PLOD3 OAS3 TEKTIP1 PRAG1 MBOAT7 ZNF667 HYAL1 FOXP1 KIF13B FOXC1 GLUD2 HLA-E SP100 NOG CIB4 UBXN10 HFE MAL PHKG1 GNGT1 PLXNB2 POPDC3 MARVELD3 GDF9 TSNARE1 MT1E TRIM8 AGBL1 PTGER4 CYBRD1 GJB4 TAP1 TLX1 TRO IVL TLR3 TTLL3 SOX17 HOXB2 SLC12A3 HDAC7 ANXA8L1 PLA2G2F CHAC1 SYNPO IL17RC DNAJB13 PAPSS2 ADAMTSL4 MASP2 RBM43 XYLT2 IFNL1 CCN1 SDF4 ZNF213 F10 ARSJ PGAM2 BCL7A PCGF5 HLA-F ANKRD24 ZFPM1 H2BC8 ECE1 GPR27 KLF15 TMEM278 GPX1 PHYHD1 CREB5 PARP10 PARD6G GZMM LRPAP1 SC5D ASNS FUT1 LAMA5 TUBB6 SDK1 PLEKHA4 VCX CYP4V2 PI3 ARHGEF28 HTR2C LRRC71 FBLL1 MYO16 GOLGA8B BATF2 RASEF SPAG17 ITGB3 NKD2 SLC47A1 KCNK13 ZNF90 CFAP57 HPN ZHX2 MGAT1 LPIN1 ZYG11A SDK2 SLC49A3 C1orf226 PLAC8 IFI27L2 PAXBP1 BCKDHA F8A1 KCTD14 PLEKHA2 GPHN MARCHF4 GPR87 SCD5 AGAP5 RGS14 EPPK1 ZNF827 MYBL2 DNAI1 RGPD1 SERPINB2 LOC122539214 PDCD1LG2 COX8C TCF24 SERPINB7 DPP10 SLCO2B1 MX2 PLEKHO1 TRIM38 LYPD6 POTEE DDR2 B4GALT7 ZCCHC2 AGRN MMP17 APOA2 EYA1 TMEM200A MAPT ARPC4-TTLL3 IL12RB1 POLB REM1 CALHM5 HBA2 RPL36A-HNRNPH2 SPRYD3 HFM1 NAGLU LRP5 RFLNB PKIA ACTA1 AREG TSPAN4 RNASE1 TSPYL6 SACS FBLN5 LRFN5 GPRC5A IFI44L DTX3L CTSO ANKRD2 CACNB1 SLC9A5 NYNRIN PCDHGA2 IFIT2 LRIG3 FMN2 FBLN7 AEBP1 ITGB6 APOL2 SV2A TNFRSF10D ANKRD1 IGSF9B NRK ARFRP1 SPDYE1 AIM2 AGAP6 CATSPERT NAPSA PDE9A ALDH3B1 GMPR LY6E PTGR3 RNF128 ACKR4 SPDYE2 DHX58 EVPL IFITM3 CCDC181 GMIP MAN1B1 RBIS SPDYE5 ATP9A UGT1A1 ABCB1 MBP NHERF1 ABCA13 CDKN2A ISG15 LAMC2 CIMAP1B ZNF628 OTOGL ZDHHC11 MOXD1 CAVIN1 DHRS2 UPK3B CXCL2 SLC67A1 CEACAM1 ASPG SACK1F PSCA PCDH7 LYPD3 C2orf92 IFI35 GABBR1 DIPK2A ISL2 NLRC5 SNAI2 PLAAT1 COL6A1 SLC17A7 IRF2 CTHRC1 CSDC2 CXCL16 TK2 PRSS22 NLRP1 PNISR OASL CTH OBSL1 WNK4 PDE10A PPP1R1C MAP1A FAM151B HNF4A MAP1LC3C FHL1 BIRC3 LEF1 HLA-C PLK5 CENATAC FABP4 ABHD12B TMED1 BRDT JSRP1 LRRN3 RDM1 VAX2 PRPF39 TMEM200C CDH13 CLTB SLC38A4 DPYSL5 COL16A1 H6PD GRB14 GABRA3 GNRH1 GOLGA8H IFNL3 IVD SLC15A3 TTR HMGCS2 MOCS3 IL22RA1 HDAC4 FKBP10 GRINA HSD17B1 TP53 DACT3 TLX2 HELZ2 FAM227A UGT1A4 CLDN9 MUC1 ELF5 KCNJ16 CTAG2 ASB13 PLAAT4 TAMALIN TMEM238 ABO SHROOM2 STYXL2 POTEM DLX6 ERAP2 MAP7D2 ADGRG3 WNT7A INSL4 AIF1L NKX6-3 PLSCR1 SP110 MFNG HERC5 PRSS23 ZNF334 CDX1 TCERG1L FAM167A MAOB ID4 EIF2AK2 DUSP9 FXYD4 CXCL10 CELA1 MET HLA-B OGFOD3 AMER2 FAM78A SMAD3 FOS KRT6A

Column: mmc2.xlsx-Table_S2-Unnamed_5
Genes (1365): TIMP4 STK32B CNTLN HIPK2 GREM2 PAXBP1 SLC2A3 ARL17B ZNF516 CSAG2 ZNF175 TRAF1 MAGEA9 PSG1 VCX3B CD274 LRFN3 POTEI PODXL2 UCP1 PDE10A ABHD12B DNAH7 D2HGDH RNASET2 KCTD11 DDX60L PARP12 SLC13A3 AOC1 PTCHD1 CALML4 SIGLEC14 KLRD1 EBLN2 ZBTB26 TAS2R4 XAGE3 KMO MAGEA9B MT1X STAG3 PMEL ZNF727 COQ8A RAB20 ABCA2 ADA2 TMEM51 VCAN LHB GPR146 MARCO NDN BLVRB XCL1 CASP1 ADAMTS13 ALDH3B1 OTOF LYSMD2 TMEM269 NUTM2G SLFN5 ELFN2 COL5A2 GSAP SMOC2 MATN3 HAS2 RND2 SLC13A4 DSG3 EFHD2 LSM8 ZSCAN18 FAM151B ZNF454 GALNT18 HLA-DQB1 NPIPA8 HLA-C NUTM2E PIK3R5 CORO2A KATNBL1 CGAS ESPN PAGE2 DDX53 RAC2 HS3ST3A1 ATG7 KISS1R CD79B SLITRK3 SEMA3A GUCY2F CT47A12 CXorf49 IL10RA UBXN10 TMEM52B MCRIP1 ZIM2 PAEP REP15 ISM2 IFNL3 FAM9B SYTL4 IDH2 GVQW3 APLP1 CXCR4 NFKBIZ CHTF18 CALCRL FADS6 BANK1 PTGR3 YPEL4 SCEL XKR7 HPGD SPIN3 CRIPTO ITGBL1 DNMT3L SPDYE10 C16orf95 TTR C1QL1 FAM156B NLRP12 CA9 ICOSLG MCOLN3 HS6ST1 MAT1A RASGRF2 GOLGA8H BIRC7 MAPK12 PTPRD TMPRSS11E YY2 PVRIG PTPDC1 TNNI3 SYT5 CCDC18 TNFSF10 ASMTL FLT4 SYNPO FA2H TDRD5 LRFN1 SLC25A34 ANKRD13B PPP1R3C HYAL4 ZNF98 ST6GAL1 DYNC2H1 CCR10 NOD2 CPXM2 LIN7A CSH2 MPZL3 PEX39 NPPB CIB4 PLGLB2 SPDYE1 CD82 CCDC181 FAR2 FUZ DPYSL4 MX1 ZNF107 ANKRD36C TREX2 CRISPLD1 RBP7 LAMA2 DPP10 HLA-DOB TPPP COX8C OSMR PGBD4 OGT LRRC63 PLA2G4C MAFA LHFPL6 HOPX FKBP11 GAS7 CCDC150 PLIN4 SMCO3 ANKDD1B APOL6 CALB2 ZPLD1 ARAP2 KHDC1L H2BC8 RLBP1 HKDC1 GOLGA6B PLEKHO1 FITM2 BCL2L2-PABPN1 IMPG1 EYA1 COL6A2 C6orf141 PCDHA4 B4GALNT3 JAG2 CFTR PABPC1L2B SNAPC2 NUDT14 APOBEC3C DHRS9 HRH1 HIC1 HSPA12A CXCL17 RASSF6 ALDH1L1 CTSV CCDC66 MOCS1 LAPTM5 EFNA3 C4A BDKRB2 ATOSA SLFN11 SLC6A20 RNF103-CHMP3 ZC3H12C OR8G5 ARGLU1 MAMDC2 WASF3 SYCP2L BST1 MAGEC1 ANKRD34B LOC101059915 DNAH12 PDE2A KCNJ13 ADCY8 GSTA3 CSMD1 CYTH4 CLCA2 ZNF891 SARDH BNIP3 CYP3A7 SNCB S100A6 CD109 NBPF11 POSTN PCSK5 ANGPT2 PRPF39 OAS1 HSPA12B TEX13C PTCHD4 GREB1 DLL1 PON2 ITGA1 SERPINB5 GOLGA8M KRT6A AKAP19 CEP152 CACNA1H MCTP1 IFIT2 LEAP2 TP73 IGLON5 FXYD3 KRT222 CPT1A PTPRR PLOD3 GAL SFMBT2 FBXO32 PLEKHF1 ITGB4 CEACAM1 CHRNE SLFN12L ZNF793 PLAC9 PLA2G2F AREG CPNE8 CHST3 THEM6 POF1B SLCO3A1 SEMA4C ASPHD1 ZNF621 DPPA4 CYP4F22 STC2 BDKRB1 GNRH1 VSTM2L HRNR PRRT1B DHRS2 E2F5 CALN1 HLA-B CELF2 CILP2 LRP3 MYO6 PSMB9 IZUMO1 GJB7 SLC29A1 ETFB KIF26B PHKG1 OAS3 CALHM6 MT4 AGAP5 DLX2 KATNAL2 TMEM108 HOATZ BEND5 ZNF556 HSD17B8 SLC38A11 NUDT10 CLIP2 ASTN2 AMIGO2 SNAP91 PDZK1 MGAT1 ALDH6A1 SORBS1 PRG4 FGFBP1 DNAAF4 MAGEA10 PCOLCE2 BTNL9 NPIPA3 H3-7 KCNJ15 RBMY1J PRRT4 SLC5A4 MYT1L SGMS2 TMEM163 GALNT14 FOXP4 SH2B2 BNC2 ZNF628 TSPAN7 GLT8D2 CHST6 TRAPPC6A MAP9 GABRQ CASP10 ATP8B4 ODAM SAPCD2 IFIT1 C5orf58 CTAG2 GABRR2 H2BC21 PARP14 PIK3C2G TAC3 SLC45A1 CALCB EFNB1 PRXL2B RCN3 FOS TYMP RIMBP3 WDR54 ZNF667 GAS2 CDX1 S1PR5 C2CD4D ASAH2 SLC16A3 TSNARE1 AMIGO1 C19orf81 EMILIN1 TKTL1 EID3 MIPOL1 CFAP300 WNK4 AGAP6 SPATA24 CNGA1 ZHX1-C8orf76 ZNF804A FNBP4 GPX7 PWP2 SLC16A12 NDRG1 ITPKA SNCG RAC3 ABCD1 ODAPH CMYA5 MUC16 CPS1 CNGA4 RBMY1A1 EXOSC5 TTN RGPD4 SH3YL1 CRCT1 MAGEA6 GOLGA8S POFUT4 PDZD7 HCN4 HOMER2 VCX2 ADRA2C TNFRSF19 LRRC74B ARPC4-TTLL3 GASK1B RBM44 TAS2R20 NHSL2 FOSL2 AP3B2 ERV3-1 XKRX NPIPB2 SYNJ2BP-COX16 NTS TCF4 FAP SPRY3 CCDC152 SPRYD3 XAF1 GATM PI15 GAGE12G NPIPB6 HSFY2 PTCHD3 SNTA1 ADGRG6 KLB KCNF1 ABCC3 CT45A1 CSAG1 AADACL3 EGR4 SDK1 FAM9C EPHX3 CCNL1 FGGY AADAT PIK3R2 MGAT3 RPS6KA2 MYH6 GRIN2A DDI2 BTK SYNE3 SUSD4 BAZ2B ANOS1 ZNF439 ARHGAP33 LRRC49 ADORA2B ANK2 ADAMTS20 DDC LEP DYNLT2 HCLS1 SLCO4A1 HYAL3 C2orf81 PCDHGB2 CFAP69 LTB ZC3H11C INPP1 SIGLEC6 GLUD2 TNK1 CASD1 LHPP LRFN5 ST20-MTHFS VCX DLX5 ALDH1A1 FAM169A ZNF560 TMEM200A SP110 PNMA6E DUSP6 TSPY2 TMEM176B GLIS2 AK8 GABRA5 CLDN3 CDK3 ANKRD53 NT5E IGFBP3 PRDM9 FOXP1 HELZ2 PPP2R2C EFHD1 LRRC39 TUBB4A ZNF594 CCDC88B UNC93A ADCY10 WDR5B FBLN2 DST CORIN IFIH1 RHOXF2 SLC49A3 COL28A1 LRP5 SYNC PARP9 USP50 PRELID3A FCSK IGSF8 GNA15 TSPYL6 CUZD1 PARD6B POTEM ADH6 RASEF MAGEA11 LUZP4 C5AR1 IL20RB SPNS2 KIRREL2 PIERCE2 CHI3L2 CBLB LRRC37A2 MALL DNAH17 CPA2 TXNIP MME PARD6G LUM BARX1 PFKFB4 E2F2 LRIG3 MYSM1 ALDOA TEX15 EPHB1 GPR75 ZFP42 TMEM178B HDAC4 TENM4 MTSS2 MPZ HMGCLL1 EPC1 CYP7B1 ERVFRD-1 SHPK TEX9 BMP7 SIM1 VASN PLCB4 STMN2 TRHDE AFF3 POC1B-GALNT4 SERPINB9 SIMC1 NPIPB15 S1PR1 C7orf33 NRN1 IRF7 IQGAP2 VCX3A RGS14 TMEM221 AKNAD1 FAIM HLA-DRB1 ABCA13 INSL4 FRMPD2 ZSCAN16 DLX6 MYRIP HCN2 CSF1R ARMCX2 HECTD2 DNAAF3 NBPF6 FABP7 ABCB1 NRP1 CCDC39 TERT KISS1 BCKDHA NCR3LG1 SLC16A5 MSANTD2 C19orf84 CALML5 SLC15A3 DCDC2 PFKFB3 TCERG1L IFI35 TBCEL GBP1 PRAP1 F5 RIMKLA NRG4 TTLL7 SLC6A11 HLA-DQA1 BSG EMILIN3 EZHIP CENPE AGPAT2 FOXI1 SDK2 KLHL4 HAL PDX1 INSL6 FBXL7 DNM2 SPMIP5 STEAP4 GAGE13 MAGEL2 CCDC149 B3GAT2 ATOH8 HMGN3 CALHM5 EID2 SLC24A3 STK33 GOLGA6L10 FBXW10B UNC5C LMF1 MST1R NPFFR2 PSORS1C1 DMTF1 GBP4 ARL4A SHLD3 PNCK SPDYE2B NXPH3 UTS2 CALHM4 POU4F1 CIITA BIVM-ERCC5 DEGS2 FGF14 TAP1 GPI KCNAB2 PSG11 GLTPD2 NCMAP C2orf92 ADAMTS5 CASP4 FGF13 GABRA3 IFITM1 MLLT11 PRSS21 CCKBR TMEM218 ZNF112 H2BC4 MAGEA1 ARMCX1 ADGRF4 NGEF TRIM73 DPY19L2 RGCC RDH12 KCNT2 SEC14L2 CA5A NOTCH2NLB APOBEC3G MX2 SLC6A8 H1-2 NCOR2 TSPAN1 GJD2 TSHZ1 SLCO1A2 CRYGS TCHHL1 NOTCH2NLC GABRE CD70 TNS4 CHST12 ZNF563 ZNF135 JAM3 CA13 GTF2IRD2 DENND2D PARP10 IFI27 TIGD7 ECE1 TSPY9 S100Z MEGF6 RESF1 PTPRG LRRC4B CDKN2C ZNF10 RARRES1 DGKQ G0S2 P3H3 SORCS2 SPIN2A NKTR OVCH2 UBE2QL1 PAK4 ASB14 MSRB3 PCGF5 MVB12B CAMK2N1 GAGE1 TEX35 IVD FTCD MICU3 TSPEAR TBPL2 GARIN1A TREH ADIRF PCDHGB7 COX7B FOXJ1 CCZ1 SFXN3 CNNM1 LPCAT1 HYAL1 PTPRH ENTPD2 UNC79 MYOCD ESR2 CDH2 LRRC3 PITX3 TAF7L LRRC14B NREP LRIG1 MAGEC2 ZSCAN23 LRCH2 OASL CNTD1 KCNH2 SRPX2 LY6L FAM163B MAGEH1 SLC22A31 HS3ST6 BRICD5 GPM6B HLA-DRB5 RSAD2 FAM227A CLIC2 VWCE NOP53 FREM1 L1TD1 LHFPL5 HDAC9 DCXR PEDS1-UBE2V1 CT45A5 PCDH11X PSCA HBA2 NEB MUC6 CFAP44 SLC44A5 ADAM12 SPOCK2 SYTL2 NRCAM ODAD1 CTAG1A PLCE1 FMN2 DBP PYCARD PHF21B CCDC146 GRIN1 ADAMTS12 PRDM16 FHL1 PLA2G3 LHX8 PRAME NIBAN1 MAGEA2 SOD3 APOBR FGF22 DAPP1 EML3 TMC8 ORMDL1 ZNF280B ATP6V1B1 UGT1A6 C9 NNMT CPNE7 SULT1A3 TIMP1 TGFB1 HNF4A ACTMAP MAGEA3 GPHN PRSS8 TSPY10 NRXN3 IL3RA SRRM4 MECOM ADGRV1 ERICH5 CXorf49B FASN PCDHGA9 KCNJ2 CSRNP3 FHIT SLC25A27 PJVK CCDC136 LAIR2 BCAN CCDC62 LHFPL4 ADAMTS7 DNAH6 MFSD2A SLFNL1 CASKIN1 TSPYL5 CD200 FBXO43 CLDN15 PAQR9 PNMA5 SBK1 CCRL2 CD68 TBC1D3E SIGLEC5 SLCO1B3 GLDN LRRN1 RBM25 PLCXD2 CNTNAP3B NMU H2BC11 INHBB CTAG1B LINGO3 BMP5 PPARGC1A SLIT3 GNAO1 GLB1 ARL17A YAF2 OAF ESAM TMPRSS4 SARM1 SOX30 SLC60A1 COL26A1 CDKL2 TMEM187 SSC4D POLR3GL F8A1 CX3CL1 KCNJ6 TMEM54 UCHL1 CNIH3 SPESP1 MDP1 MAGEA12 SEMA3G HTRA1 OTOGL ZNF658 CYP2R1 HSFX2 KCNK3 PNISR ZNF99 IGF2 C3orf80 SHFL ZNF354C LRRC37A3 ZG16 OFD1 CAPN3 RSRP1 ICAM4 COL9A3 KLF12 GSDMB OAS2 ADAMTS6 PALMD SFTPC SYTL5 CACNA1I FRK ZNF559 LMO2 PSG7 FNDC10 ZNF493 OLR1 PIPOX ZNG1F SRGAP3 LHFPL3 TSACC ABHD16B WIPF3 TFPI ZDHHC21 MAGEA4 SPDYA XAGE1A KCNRG WDR86 KCNA7 ZNF540 ZNF708 RPL37 PPFIA4 IFNL2 CFHR3 PRR9 ARL6 PPP1R1C DTX3L NAP1L5 FER1L5 GOLGA8J MIB2 IFIT3 FLT1 SSX4 DDX5 ASB13 SEC14L5 POU5F1 SLC35G2 PTPRQ EPSTI1 ANO4 ARTN EML1 GSTA4 HACD1 KCNJ5 GLB1L3 KCNE3 EDA ZNF213 PLAAT1 NLRC4 CYP3A5 FSIP2 FLRT3 DIO2 CREBZF ZNF711 IFFO1 OTOG RASGEF1C TP53I11 SPRED3 C2orf66 SOX17 CYP1B1 MMP1 GPBAR1 H3C10 PLCB2 PFKL TSHZ2 DUSP23 FMC1-LUC7L2 KNDC1 TIGD1 SPINK5 PIK3CG PRELID1 TLR6 IRS4 PIH1D2 RGPD3 SLC27A1 SOX8 LYNX1-SLURP2 PLPP7 FSTL3 NKX2-8 EPHX4 CYBA OPRK1 EPHB3 RBMY1F ICAM2 APOL1 UNC5A LGALS14 DMXL2 CCDC54 GLIPR1 MAN1B1 LURAP1L NRN1L LOC112694756 CHURC1-FNTB CRISPLD2 TBXA2R LRTM3 GAGE12F WDR87 SPATA6L APOA2 DNPEP ATP6V0A4 SUPT20HL2 PIEZO1 CGA CLYBL RPS9 DPPA3 IGSF5 DPP7 SACS CLEC2D EGLN3 LGALS3BP ABLIM2 HBE1 PRKCSH PAPPA KCTD14 ANTXR1 IGSF9B TCHH SMPD3 PI3 ENTREP2 SCNN1B SPAG17 EIF2S3B C11orf16 MACROD2 SIK1 CERS6 SEMA3C ALOX12B WFDC2 MT1F ZNF775 LPAR1 PRELP ALDOC LGI2 H2BC12 SPON1 TFPI2 BNIPL ZNF730 LUC7L3 DDX60 PMAIP1 SCNN1G KCNK13 PDE1C FOXC2 HIVEP3 MUC4 GATD3 ICAM5 RTBDN PLCXD3 CPNE1 EFCAB12 GAGE12J TUBA1A MCF2L PRR36 PRR5L HOXA10 CCDC14 MARCHF1 PCSK1N TEKTIP1 PPP1R3G NR5A2 GNG11 RAB40B GDA HLA-G CDH22 FZD10 TIA1 ANKRD37 TMEM86B OPTC TTC12 GAGE2A KCNK12 PRKCB TKFC PTGDS NEO1 FOXL2NB SACK1D FTCDNL1 CARD16 VCY1B S100A8 CLK1 LRRC37A ARMCX4 TBC1D9B SLC6A12 GSTM3 TLCD4-RWDD3 THOC6 CRIP1 CSTA PASD1 NALCN RAB37 LIG4 PTPRB KPNA5 GABRG3 EGR1 RPL36A-HNRNPH2 ADCY1 CYP1A1 C7orf78 SSX2 SSX2B NES KCNMB3 ZBTB42 PDK3 RFLNB LEF1 BST2 ZNF423 GPR137C EPB41L4A CXCL16 KRTAP17-1 FOXL1 RASD1 SYT3 FAM78A SEMA3B MTHFD2L PRRG2 KLF9 ECH1 REEP6 ACTN2 ARK2C FAM90A1 MUC19 FOXR2 CTSF ZNF280A ZNF208 BCAM PTPN21 NPIPB9 LOC122539214 PWWP2B CD52 HMGA2 PRR20G PTPN5 UGT1A7 RXFP1 SLC2A4 COL1A2 PHYHIPL NAPSA APLN CD247 HOXB2 DGCR6 GSTM1 ODF2L VAX2 ABCA12 B3GNT3 IGSF10 NPIPA2 SYT1 C19orf33 COL16A1 RSPO4 RNF130 SERPINF1 NHERF1 DGAT2 DCAF4L1 MYBPC2 PAGE1 GOLGA8B CGB7 PSMB8 EN2 KCNV1 PCDHGC4 FYB2 SRRM5 KMT5C RGPD1 CLSTN2 RASIP1 LYNX1 TRIM14 MARCKS WNT5B FLI1 PTK7 PKHD1 GLRB PDE1A PRICKLE1 DRC11 RNF183 BLACAT1 MGMT PSG9 ACTC1 CPQ IFITM3 ME3 TMEM132A HAPLN1 RAPGEF5 PAGE5 WNT11

Column: mmc2.xlsx-Table_S20-Unnamed_5
Genes (1038): CACNA1H GPC4 LRRN4 XAGE1A HAS2 MYT1L OPRD1 IFIT2 RIC3 DNAH8 MORC1 GSTO2 HDAC7 CSH1 IFITM1 AGBL2 IFIT5 ANXA8 ANGPT2 LHX5 ADAMTS18 MT2A CENPU SVEP1 CTPS2 CABLES2 MB APOL6 KLHDC8B ZNF396 GNB4 WFDC2 ADGRV1 CA12 OR8G5 CDKL4 PIWIL3 ACVRL1 CGAS TAP2 MAB21L4 FAM184A THBS4 MVB12B PARP9 LHFPL4 TIMD4 MUC3A FOXD3 GNAZ CPT1A ADAMTS9 KIF5A HOXA7 TRIM75 ARL17B LRP3 HOXA1 SLFN5 GBP2 RGCC RIT2 SSC4D IGFBP1 TK2 APELA AMZ1 PNMA8C GPR27 TMPRSS4 DOCK3 IL1RN RNF212 PCDHA1 EMILIN3 CCDC169 PCDHA7 SYDE1 KLHL30 FHL1 RASA3 TCEAL3 PCDHA4 WNT4 FOXC1 DAB1 ACSS1 SIM1 DPYSL3 MAGEA3 VCY1B NAA11 PLAU MYCT1 OSBPL7 ATP13A4 ZHX2 DHRS4L2 C4BPB PAPSS2 HOXB8 LRRC56 CBS BST2 GRIP1 SNURF TMEM150C HTR1D EFNA5 HLA-DMA MFNG ISL2 RAB9B NCALD RAC2 CA2 ANKRD1 IGSF9 LGR5 PDZRN3 ENTREP2 CALHM1 DPPA3 ZNF257 NLGN4Y PSMB8 QPCT CHDH ZNF714 IGF2 HORMAD1 SHOX PPP1R1A LARGE1 TENM2 DSC1 VIM CTNNA3 IGSF9B TCEAL5 MAGEA2 KCTD14 VWA2 PHYHIP GRIN1 ZNF560 SOWAHA TCEAL1 LIN28B CATSPERB GUCY1A1 SAMD11 F5 COX8C ZNF492 HCN3 COL17A1 GPAT3 C5orf63 S100A4 PCDHA10 ITGA9 MYO16 COMMD7 ZNF562 SLC43A1 RAVER2 HS3ST3B1 TP53TG3D ROBO2 KRT86 TSKS FAM24B OR8A1 JSRP1 E2F8 VSIG10L CXCR6 B4GALNT3 CDH4 NYAP1 DDX43 GLB1L2 KCNK6 PDGFD OBSL1 TRIM60 RBMY1A1 HRNR IFIH1 CCND2 BMP7 CARD16 EPB41L4A DMKN SYNE1 TGFBI VIPR2 SIGLEC14 CBR1 MPZL3 SBF2 NGFR SIK1 NOVA2 RFTN1 ZNF442 ABCA13 AQP2 PCDHAC2 RNF157 SOCS2 HLA-DQB1 DIO3 SYNGR3 IFT27 SOX30 SYSRN TRPV6 ZBED1 NPFFR2 PDE3A RBMY1E DOCK8 DSG3 ZP3 ANKRD20A1 NKAIN1 IQGAP2 IGFBPL1 TMEM220 SFMBT2 PSAT1 TMEM47 GPAT2 ZIM2 ANKRD30B CYLC1 SERPINB5 TMEM135 MYLK4 TRANK1 TRIM4 PAPPA2 EGR1 SPOCD1 IL32 PRAMEF19 ZNF853 AOC1 CPNE4 CREB5 TXNRD2 NFATC1 LURAP1L OXTR COL6A3 PAPPA KBTBD12 ZNF850 FOXP1 NUTM2G NLGN4X ZKSCAN7 P2RX6 ZNF785 PCBP3 NRIP3 NRK RASIP1 ETFB CNTLN ELOVL4 ALDH1A1 CRMP1 LMO2 ADHFE1 ADAMTS20 H3-7 NPIPA3 LRIG3 C1orf202 OMG RAMP1 TMC4 ZNF135 HTRA4 HEY1 SGIP1 TEX35 TYW1B LOC728392 MYL9 GPHN SLC7A4 MEX3B LTK KCNJ6 MYO5C SLC7A11 ATP6V1B1 FAP PDE10A EGR3 ART5 MFAP3L MEIOB WNT9A PDGFRA PCDHGA9 ANKEF1 OAS3 H3C3 FST PRKX PREX1 PNMA2 PCDHA9 BMERB1 PALM3 GAL3ST1 TMLHE LIN28A ITGBL1 APOL1 KYNU PYCARD FAM9C HNMT VSTM2L PTPN20 DRC4 GPR141 MPO TLX2 RCN3 GAS1 MYB TCERG1L CCBE1 ZNF629 GUCY1B1 IRF8 CCR10 CEMIP GPC5 SP110 GCM2 PCDHA12 ACKR3 FAM20A EDA HERPUD1 AADAC ALKAL1 SLC28A3 CNKSR2 GGT1 MAP2 KLHDC9 PLAUR ZNF354C ADRA2B LCN9 RUNDC3B POTEM LTBP2 COL27A1 CLDN19 PCDHA8 PIEZO2 PCDHGB6 DACT2 PDE2A PPP1R3C HLA-C MAGEH1 C20orf96 IDUA PCDH7 FTCDNL1 FZD10 RS1 PPY SPESP1 SCARA5 GATA4 RTN4RL2 INPP5D LBX2 FMN2 TNNI1 SP100 TBC1D3E DDIT4 KLK7 CACNA1I ARRDC4 SPATA22 MAGEL2 NKX6-3 HLA-DRB1 SLFN13 NRN1 PPARGC1A WWTR1 IFI35 TUBA3D AKR1C1 IRF9 PLSCR5 ARHGAP40 ZNF728 CHURC1-FNTB SYCE1L FHOD3 ARMCX2 DDX53 CCN4 SMPX SLFN11 ZNF208 LIX1L ZNF880 SEC14L4 KATNBL1 PRRX2 FBN1 NUDT7 LBH TMEM187 ADA2 NR5A2 AP1S2 PCDHGB7 AMIGO1 SCUBE3 CUL7 CHST15 NNT PRKCQ PLCB1 MCAM SLC28A2 CCDC149 SMCO4 GFPT2 SHISA6 BIK IMPA2 MAGEA12 ODAM LRIG1 ARHGAP28 STK39 TUBA3E UCP2 SOD3 ZSCAN10 PPP1R3D TSHZ1 TACR1 SORL1 KCNJ15 ZNF154 SCD5 ZAP70 FAS GNG4 CSAG1 SLC6A11 MARCHF4 FGF21 LUZP4 SLC15A2 HSD11B2 MPZL2 RGPD2 GLB1L3 TMEM218 DTX3 ZXDA PPP1R3G PARD6G APOBR VAX2 CMYA5 USP13 NDNF RANBP17 VTN IRF7 CYSLTR2 RUNX1 CEBPZOS GREM2 TLR4 NOS3 EVC2 NPB TSPEAR ACTA1 ZNF280B NOG ANTXR1 ZNF311 HYAL1 LMF1 PLD6 RNF130 PHF21B SPON2 NPPC SOX14 EGR4 ACSS3 TSPAN7 CCN1 CD69 LHX8 IGFL2 FLG HTRA1 FOXD1 NPAS3 CAMK2N1 STAC2 TAGLN TPTE KCNS1 LBP CST4 C19orf81 MAP1B SPRY3 HSPA12B TTLL3 KCNMA1 KRT17 PON3 GPC3 TNFSF12 CRYZ EVC TRIM36 CHAC1 CPS1 ADGRF5 PAEP P3R3URF-PIK3R3 GPR161 CMPK2 CERS6 HLA-DRB5 ADAM18 AKR1C3 ADM2 CLEC2L TNC SIGLEC5 PCDHGA10 SP9 NREP HECW1 IGFBP4 FAM111A SNRPN ADRA2C ZNF521 HCLS1 RHOBTB3 GNG2 LRFN4 IL6 BMP6 THBD KCNK12 ZNF600 MXRA5 BHMT2 KIT PDK3 PCED1A ATCAY AJAP1 RSPO4 AKR1E2 MAPT STPG4 MGAT4C DLX5 MELTF ISG15 MDFI GSTT2B HES7 PAX8 UTS2 ACCS TNNI3 DUSP23 REM1 SGSM1 SH3BGRL H2BC21 CST2 RGPD1 TENM4 SOHLH2 GZMM UCHL1 USP11 TRPV3 ZNF185 CSF2RB ADAMTS17 LRRC37A3 EMX1 PCDHA11 SLITRK6 FGFBP2 ADAMTS19 TMEM229B PCDHA5 ACP5 SLC15A3 ACE2 PI15 CRCT1 PIAS2 GPR39 MMP16 ITGB6 TSNARE1 FAM217B LRRC15 TMEM247 ANK1 FUT1 SERPINB2 ACP3 FRZB ROBO3 ME1 DPRX SHC2 FAM149A PGGHG IFIT3 ZFAT DNAJA4 TRPM5 PRSS41 CFAP91 HBEGF CPE MTNR1B FGF14 PCDHA2 MYH6 STEAP3 ZNF660 WNT5A SCARA3 TMSB4Y FAM111B ADAMTS5 RBM43 GPR158 DTX3L HYAL4 ZDHHC23 CGB1 TMEM179 IFIT1 KCNH5 SHISA8 ZSCAN18 FABP7 TFAP2E ATP8B3 ISL1 MTARC2 MEOX1 IFITM3 DYRK3 HRH1 ZHX3 TCEA2 GPT2 TGFB1I1 AKAP19 SDK2 PLCD4 BTK RNASE1 FOXG1 MGMT TNFRSF11A SLC6A3 LOC122513141 MRC2 FAM78A CPXM2 TNRC6C IFITM2 REC8 CXCL14 C5AR1 AK5 PARD3B MMP15 CXorf49 GATM GALNT6 CALB2 LYRM9 ATP9A THSD7A MYF6 PCGF5 ASNS TNNT3 OTUB2 FAM222A UNC5C RFLNB TTN CDH11 F8A1 RNF225 PCDHGB4 LDHC OCIAD2 NME8 SLC6A12 ALDH1L2 CLDN11 ABHD12B CYYR1 SOX8 LENG9 H2BC26 CLIC5 DPP4 BLNK ANO7 LRATD2 XG CATSPERT ZNF563 TM6SF1 CADPS2 MYO3A LGALS3BP IZUMO1 NFIB ZNF503 AMACR PANX3 SLC26A2 GTF2IRD2 BANK1 ZFPM1 SLC16A5 NDN ITGA1 MMP24 DLL4 TRIM38 PAAF1 SPSB4 C4A KLF15 STK32B CLYBL DNASE1L2 DSEL CUZD1 BHLHA15 PDE3B SERPINF1 CDKL2 P3H3 OAS2 KCNE3 FADS3 FAM171A1 ZNF35 TFF2 GBP1 PLXDC1 HS6ST3 CLDN3 PTK7 IL21R OAS1 AADAT EGR2 NPY TMEM169 CXorf49B TBCEL HEYL PENK PARVB C7orf78 LRRC61 CORO1A KLRD1 TBC1D3F PCDHB5 SLC4A11 ZNF658 EMILIN1 RASA4 CRH CREB3L3 BNC2 ZNF197 XAGE3 KIAA0040 ATP1A4 LIN7A LAG3 TCEAL4 PHETA2 CATSPERE SEPTIN14 PEG3 XCR1 ZSWIM5 PTPRG PCDHA3 KCNN1 APBA2 ISM2 MSLN VAT1L HAVCR1 CYP2D6 PCDHA6 POF1B CDH13 COL6A1 CYP2C9 ST6GALNAC3 NPW MSRA OSMR SULT4A1 ALPL SP8 PAG1 ZNF726 ACTG2 WDR81 NPNT ACTC1 PLAAT1 EEF1A2 HECTD2 N4BP2L1 MCHR1 AKR1C2 TMTC1 GRM4 ZNF836 HSD11B1 OR8G3 AHNAK2 PCDH17 CCDC141 B3GNT9 VCX3A NIBAN1 MMP17 ELFN2 MBOAT1 SPDYE2B PKP1 RCAN1 FOXRED2 TLR3 AGBL1 MAGEB16 DACH1 ZNF729 PSG4 NKX6-1 ELN OLFML3 C14orf132 ARSL STMN2 CD96 IGFBP3 ELMOD1 DLX6 DHRS4 GPR87 ZNF595 UNC79 FAAH PCDH18 EPSTI1 ALDH1A2 ACY1 MLLT6 TNK1 EZHIP LEP C1QTNF1 APBB1IP MR1 RASL11B DSC2 TCF4 PRKAR2B SULF1 FOS NLRP10 ZFP57 CCDC15 NCCRP1 MBP ZBED2 XKR6 CCDC144A FXYD6 ABCB4 AUTS2 ZNF736 GNA15 XIRP2 PTPRK PLA2G3 LXN COL3A1 NLRP1 CCN2 CARD6 PLPP7 C16orf54 IL36RN CCDC71L NUDT19 ARMCX1 PCDHB2 CNTNAP4 RPS6KA2 RNF223 ARNT2 TMEM117 TEX13C PCDHGA7 B3GNT8 ZNF280A HOXB6 C4B ANKRD24 TRIM67 CACNG8 APOBEC3G CYP2R1 CACNA2D3 CHIC1 SIMC1 ELF5 GALC NHLH2 PLEK2 ALPP NUPR2 GAN AIFM2 PCDHGA11 ULBP2 GALNT18 SLITRK1 SLCO4A1 PARP16 SYT14 BDH1 CSAG2 TBC1D3H DPP10 NR0B1 EIF2S3B FABP5 TRHDE SMIM22 GABRP AIF1L ZNF300 RDM1 WSCD1 ZNF879 NBPF8 ACTR3C KBTBD11 CGREF1 LHFPL1 TBR1 CDYL2 RNASET2 COL6A2 ST8SIA1 APOL2 BST1 HLA-A DUSP9 PTPDC1 HEG1 SPATC1L ZBTB47 MAGEA6 NYNRIN PAX9 NCKAP1L GPRIN3 SLITRK4 ASB2 CA5B CDX2 ATAD3C CDH10 CD70 EMP1 PADI2 FBLN7 CD99L2 COL14A1 FHIT PCDHA13 PCDHAC1 PARP12 NRXN2
